Paper: PMC12552744
Gene lists read by software from the paper's tables and supplementary files (Rummagene). Names were converted to human gene symbols, whatever the organism studied; row order is not kept.

Column: 41598_2025_Article_21139.nxml-Table_1-Gene
Genes (9): AASS FBN1 ADAMTS17 ADAMTS10 SKI HSPG2 ADAMTS18 NECTIN1 OAF

Column: 41598_2025_21139_MOESM1_ESM.xlsx-Supplementary_Table_1-Supplementary_Table_1_Candidate_Genes_Investigated_for_Ectopia_Lentis_in_a_Crossbred_Foal
Genes (44): OAF PLOD1 COL3A1 P3H2 TGFBR2 COL18A1 TGFB2 COL2A1 ADAMTS10 PORCN FOXC1 COL5A2 CBS SKI COL5A1 ADAMTSL4 ADAMTS18 PITX3 HSPG2 PRDX1 COL1A2 MYH11 VCAN DLG4 FBN2 PXDN MTHFR PITX2 COL1A1 SUOX TGFBR1 TGFB3 VSX2 LTBP2 FOXE3 MMACHC AASS ADAMTS2 FBN1 FLCN ASPH ADAMTS17 CYP1B1 PAX6

Column: 41598_2025_21139_MOESM1_ESM.xlsx-Supplementary_Table_2-Unnamed_1
Genes (13): HSPG2 ADAMTS10 OAF ADAMTS17 SKI AASS PAX6 MTHFR NECTIN1 ADAMTS18 COL2A1 PLOD1 FBN1
